Gene lists read by software from the paper's tables and supplementary files (Rummagene). Names were converted to human gene symbols, whatever the organism studied; row order is not kept.

Genes (28): TMEM44 NIPAL2 GABBR1 RPH3AL CYP2C18 PLAGL1 WNT3 GNAS SPIB ZNF469 FGFR2 CRB3 PRDM6 CALCA LHX3 ISL2 CYP2E1 KRT5 PXDNL HLA-DRB5 DPP6 SHANK2 HOXC4 SFN BARD1 HLA-DPB1 KCNE1 FOXL1
Column: 13148_2018_464_MOESM1_ESM.docx-0-Gene_Associated
Caption: assessed differential methylation on aggregated sites using the regional DNA methylation R package DMRcate [3**1**]  Table S1. (.MWD): DNA regions differentially methylated with COPD status in airway fibroblasts. Summary of the 35 gene annotated regions containing a minimum of three CpG probes and a maximum difference in DNA methylation of at least 20% (difference in beta value of 0.2). A positive delta beta identifies decreased DNA methylation in cells isolated from individuals with COPD, while a negative value identifies increased DNA methylation in cells isolated from individuals with COPD. (DOCX 18 kb)

Paper: PMC5838860
